Gene lists read by software from the paper's tables and supplementary files (Rummagene). Names were converted to human gene symbols, whatever the organism studied; row order is not kept.

Genes (20): C5, CACNA1C, CAMKMT, CMC2, CNTRL, DENND1A, DPM1, DYNC1H1, ELAPOR2, FBN1, FBXW2, GRIK1, LSAMP, NRG3, PHF19, PHF2, PPP2R5E, PSMD5, TRAF1, XKR6
Column: EVA-14-297-s002.xlsx-Table_S2-Unnamed_9
Caption: adoption of cereal‐based diets occurred only several thousand years later (i.e., control populations) (Table **S1**)  Table S1‐S2  Click here for additional data file

Genes (32): ABCC4, ALMS1, ANKRD44, C4BPA, CACNA1C, CAMKMT, CD44, DENND1A, DNAH12, DPPA4, KCNH5, KDM4C, KIZ, LHFPL3, ME1, NAALADL2, NRG3, PDE11A, PDE3A, PHF19, PHF2, PLXNC1, PREP, SEMA6A, SEZ6, SIM1, SLC13A3, TNNI1, TPH2, TRABD2A, UNC13C, VWF
Column: EVA-14-297-s002.xlsx-Table_S2-Unnamed_15
Caption: adoption of cereal‐based diets occurred only several thousand years later (i.e., control populations) (Table **S1**)  Table S1‐S2  Click here for additional data file

Genes (21): ABCG5, ABCG8, ABLIM3, ANKRD44, EPN3, EXOC6, FBLIM1, GRM8, KCNMB3, MYCBPAP, PAPPA2, PAX4, PDE4D, PIK3CA, PRR16, SDK1, SH3RF1, SLC25A34, TMEM82, WDPCP, WIPF3
Column: EVA-14-297-s002.xlsx-Table_S2-Unnamed_33
Caption: adoption of cereal‐based diets occurred only several thousand years later (i.e., control populations) (Table **S1**)  Table S1‐S2  Click here for additional data file

Paper: PMC7896717
